Paper: PMC8636012
Gene lists read by software from the paper's tables and supplementary files (Rummagene). Names were converted to human gene symbols, whatever the organism studied; row order is not kept.

Column: fonc-11-767026.nxml--Targeted_biomarker
Caption: and some of them have shown inspiring results in clinical trials, as shown in **Table 1**  Metabolism-targeted agents and their antileukemia effects in vitro and in vivoGLUT4HK2G6PDPKM2LDHAMCT1, MCT4ASCT2GLSAsparagineArginineIDOCPT1Lipasemutant IDH2mutant IDH1
Genes (8): G6PD, GLS, HK2, IDO1, LDHA, PKM, SLC1A5, SLC2A4
